Paper: PMC11414659
Gene lists read by software from the paper's tables and supplementary files (Rummagene). Names were converted to human gene symbols, whatever the organism studied; row order is not kept.

Column: mmc1.pdf-4-ACO2
Genes (6): ERCC2, FDX1, FDX2, HSPD1, OCA2, SDHB

Column: mmc1.pdf-7-GDF15
Genes (7): CCL20, CXCL16, IGFBP1, IL1A, IL1B, IL6, SERPINE1

Column: mmc1.pdf-8-Unnamed_0
Genes (7): ACO2, ERCC2, FDX1, FDX2, HSPD1, OCA2, SDHB

Column: mmc1.pdf-9-GDF15
Genes (5): CCL20, IL1A, IL1B, IL6, SERPINE1

Column: mmc1.pdf-15-Assays_using_UPL_Roche
Genes (9): CCL20, CXCL16, GDF15, HMBS, IGFBP1, IL1A, IL1B, IL6, SERPINE1

Column: mmc2.xlsx-Fig_2-Unnamed_3
Genes (44): ABCE1, ACO1, ACO2, CDK5RAP1, CDK5RAP2, CDK5RAP3, CDKAL1, CISD1, CISD2, CISD3, CPSF4, CTU1, DDX11, DNA2, DPH1, DPH2, ELP3, ERCC2, ETFDH, FDX1, FECH, GLRX2, KIF4A, LIAS, MUTYH, NDUFS1, NDUFS7, NDUFS8, NDUFV1, NDUFV2, NTHL1, POLA1, POLD1, POLE2, PPAT, PRIM2, REXO5, RSAD1, RTEL1, SDHA, SDHB, TYW1, UQCRFS1, XDH
